Source: Rummagene, which extracts columns of genes from supplementary tables. Genes are given as human symbols even where the study used another organism, and not in the table's order.

Genes (1577): A2M, ACP1, ACVR1, ACVR1B, ACVR1C, ACVRL1, ADAM10, ADAM17, ADIPOQ, ADIPOR1, ADIPOR2, ADORA2A, ADORA2B, ADRA1A, ADRA1B, ADRA1D, ADRB1, ADRB2, ADRB3, AFDN, AGTR1, AKT1, AKT2, AKT3, ALS2, AMH, ANAPC1, ANAPC10, ANAPC11, ANAPC2, ANAPC4, ANAPC5, ANAPC7, APAF1, APBB1, APC, APC2, APLP1, APOE, APP, ARAF, AREG, ARHGAP35, ARHGAP5, ARHGEF1, ARHGEF12, ARHGEF2, ARHGEF4, ARHGEF6, ARHGEF7, ARPC5, ARPC5L, ARRB2, ASIP, ATF4, ATM, ATN1, ATR, AVPR1A, AVPR1B, BAD, BAIAP2, BAX, BBC3, BCAR1, BCL10, BCL2, BCR, BDKRB1, BDKRB2, BDNF, BID, BIRC2, BIRC3, BLNK, BMP2, BMP4, BMP5, BMP6, BMP7, BMP8A, BMP8B, BMPR1A, BMPR1B, BRAF, BTC, BTK, BTRC, BUB1, BUB1B, BUB3, CALM1, CALM2, CALM3, CALML3, CALML5, CALML6, CAMK2A, CAMK2B, CAMK2D, CAMK2G, CAMK4, CAMKK1, CAMKK2, CARD11, CASP10, CASP3, CASP7, CASP8, CASP9, CAV2, CAV3, CBL, CBLB, CBLC, CBS, CCDC6, CCKAR, CCKBR, CCL11, CCL13, CCL14, CCL15, CCL16, CCL2, CCL23, CCL24, CCL26, CCL27, CCL28, CCL3, CCL4, CCL5, CCL7, CCL8, CCNA1, CCNA2, CCNB1, CCNB2, CCNB3, CCND1, CCND2, CCND3, CCNE1, CCNE2, CCNH, CD14, CD22, CD244, CD247, CD274, CD28, CD34, CD3D, CD3E, CD3G, CD40, CD40LG, CD48, CD72, CD80, CD86, CDC16, CDC20, CDC23, CDC25A, CDC26, CDC27, CDC42, CDC45, CDC6, CDC7, CDH1, CDH5, CDK2, CDK4, CDK5, CDK6, CDK7, CER1, CFLAR, CGA, CGN, CHD8, CHEK1, CHEK2, CHP2, CHRD, CHRM1, CHRM2, CHRM3, CHRM4, CHRM5, CHUK, CISH, CKS1B, CLTA, CLTB, CLTC, CLTCL1, CNTFR, COL11A1, COL11A2, COL1A1, COL1A2, COL2A1, COL3A1, COL4A1, COL4A2, COL4A4, COL4A6, COL5A1, COL5A2, COL5A3, COL6A1, COL6A2, COL6A3, COL6A6, COMP, CRB3, CREB1, CREB3, CREB3L1, CREB3L2, CREB3L3, CREB3L4, CREB5, CREBBP, CRH, CRHR1, CRK, CRKL, CRLF2, CSF2RA, CSF2RB, CSF3, CSF3R, CSH1, CSK, CSNK1A1, CSNK1A1L, CSNK1D, CSNK1E, CSNK1G1, CSNK1G2, CSNK1G3, CSNK2A1, CSNK2A2, CSNK2B, CTBP1, CTBP2, CTLA4, CTNNB1, CTNNBIP1, CTNND1, CTSG, CUL1, CXCL1, CXCL10, CXCL11, CXCL12, CXCL2, CXCL3, CXCL5, CXCL6, CXCL8, CXCL9, CXCR2, CXCR4, CXXC4, CYCS, CYSLTR1, CYSLTR2, DAXX, DBF4, DCC, DCN, DHH, DIAPH1, DIAPH2, DIAPH3, DLL1, DLL3, DLL4, DOCK1, DRD1, DRD2, DRD5, DUSP1, DUSP10, DUSP14, DUSP16, DUSP2, DUSP3, DUSP4, DUSP5, DUSP6, DUSP7, DUSP8, DUSP9, DVL1, DVL2, DVL3, E2F4, E2F5, ECSIT, EDN1, EDNRA, EDNRB, EFNA1, EFNA2, EFNA3, EFNA4, EFNA5, EFNB1, EFNB2, EFNB3, EGF, EGFR, EGLN1, EGLN3, EIF4EBP1, ELK1, ELK4, EP300, EPAS1, EPHA1, EPHA2, EPHA3, EPHA4, EPHA5, EPHA6, EPHA7, EPHA8, EPHB1, EPHB2, EPHB3, EPHB4, EPHB6, EPO, EPOR, ERBB2, ERBB3, ERBB4, EREG, EXOC7, EZR, F10, F11R, F12, F2, F2R, F3, F5, F7, F8, F9, FADD, FARP2, FAS, FASLG, FBXW11, FCER1A, FCER1G, FER, FES, FGD1, FGD3, FGF1, FGF10, FGF11, FGF12, FGF13, FGF14, FGF16, FGF17, FGF18, FGF19, FGF2, FGF20, FGF21, FGF22, FGF23, FGF3, FGF4, FGF5, FGF6, FGF7, FGF8, FGF9, FGFR1, FGFR3, FLT3, FLT3LG, FN1, FOXA2, FOXO1, FSHB, FST, FYN, FZD1, FZD10, FZD2, FZD3, FZD4, FZD5, FZD6, FZD7, FZD8, FZD9, FZR1, GAB1, GAB2, GADD45A, GADD45B, GADD45G, GAPDH, GAS1, GDF5, GDF6, GDF7, GFAP, GH1, GH2, GHR, GIT1, GJA1, GLI1, GLI2, GLI3, GNA11, GNA12, GNA13, GNA14, GNA15, GNAI1, GNAI2, GNAI3, GNAL, GNAO1, GNAQ, GNAS, GNAZ, GNB1, GNB3, GNG12, GNG13, GNG3, GNRH1, GNRH2, GNRHR, GRAP2, GRB2, GRIA1, GRIA2, GRIA3, GRK3, GRM1, GRM5, GRPR, GSK3B, GSS, GZMA, GZMB, HAP1, HBEGF, HCST, HES1, HGF, HHEX, HHIP, HIF1A, HIP1, HLA-A, HLA-B, HLA-C, HLA-E, HLA-F, HLA-G, HNF1A, HNF4A, HRAS, HRH1, HRH2, HSPA1A, HSPA1B, HSPA1L, HSPA2, HSPA5, HSPA8, HSPD1, HTR2A, HTR2B, HTR2C, HTR4, HTR5A, HTR6, HTR7, HTRA2, HTT, ICAM1, ICAM2, ICAM3, ICOS, ICOSLG, IFNA1, IFNA10, IFNA13, IFNA14, IFNA16, IFNA17, IFNA2, IFNA21, IFNA4, IFNA5, IFNA6, IFNA7, IFNA8, IFNAR1, IFNAR2, IFNB1, IFNG, IFNGR1, IFNGR2, IFNLR1, IFT57, IGF1, IGF1R, IGFBP3, IHH, IKBKB, IKBKE, IKBKG, IL10RA, IL10RB, IL11RA, IL12RB1, IL12RB2, IL13RA1, IL13RA2, IL15RA, IL19, IL1A, IL1B, IL1R1, IL1R2, IL20, IL20RA, IL20RB, IL21R, IL22, IL22RA1, IL22RA2, IL23R, IL24, IL2RA, IL2RB, IL2RG, IL3, IL3RA, IL4R, IL5RA, IL6R, IL6ST, IL7R, IL9R, ILK, INHBA, INHBB, INHBC, INHBE, INS, INSR, IQGAP1, IRAK1, IRAK2, IRAK3, IRAK4, IRF3, IRF5, IRF7, IRS1, IRS2, IRS4, ITGA1, ITGA10, ITGA11, ITGA2, ITGA2B, ITGA3, ITGA4, ITGA5, ITGA6, ITGA7, ITGA8, ITGA9, ITGAD, ITGAE, ITGAL, ITGAM, ITGAV, ITGAX, ITGB1, ITGB2, ITGB3, ITGB4, ITGB5, ITGB6, ITGB7, ITGB8, ITK, JAG1, JAG2, JAK1, JAK2, JAK3, JAM2, JAM3, JUN, JUP, KCNQ1, KDR, KIR2DL1, KIR2DL2, KIR2DL3, KIR2DL4, KIR2DL5A, KIR3DL1, KIR3DL2, KIT, KITLG, KLKB1, KLRC1, KLRC2, KLRC3, KLRD1, KLRK1, KNG1, KRAS, LAMA1, LAMA2, LAMA3, LAMA4, LAMA5, LAMB1, LAMB2, LAMB3, LAMB4, LAMC1, LAMC2, LAMC3, LAMTOR3, LAT, LCK, LCP2, LEF1, LEFTY1, LEFTY2, LEP, LEPR, LFNG, LHB, LHCGR, LIFR, LILRB3, LIMK1, LIMK2, LMO7, LPL, LRP1, LTA, LTB, LTB4R2, LTBP1, LYN, MAD1L1, MAD2L1, MAD2L2, MADCAM1, MAFA, MAGI2, MAGI3, MALT1, MAP2K1, MAP2K2, MAP2K3, MAP2K4, MAP2K5, MAP2K6, MAP2K7, MAP3K1, MAP3K11, MAP3K12, MAP3K13, MAP3K14, MAP3K2, MAP3K20, MAP3K3, MAP3K4, MAP3K5, MAP3K6, MAP3K7, MAP3K8, MAP4K1, MAP4K3, MAP4K4, MAPK1, MAPK10, MAPK11, MAPK12, MAPK13, MAPK14, MAPK3, MAPK7, MAPK8, MAPK8IP3, MAPK9, MAPKAPK2, MAPKAPK3, MAPKAPK5, MAX, MC1R, MCM2, MCM3, MCM4, MCM5, MCM6, MDM2, MDM4, MECOM, MET, MFNG, MICA, MICB, MITF, MKNK1, MKNK2, MLST8, MMP14, MMP2, MNX1, MOS, MPL, MRAS, MS4A2, MSN, MTOR, MYC, MYD88, MYL10, MYL11, MYL2, MYL5, MYL7, MYL9, MYLK, MYLK2, MYLK3, NAE1, NCK1, NCK2, NCOA4, NCOR1, NCR1, NCR2, NCR3, NECTIN1, NECTIN2, NECTIN3, NECTIN4, NEFH, NEFL, NEFM, NEUROD1, NEUROG3, NF1, NFAT5, NFATC1, NFATC2, NFATC3, NFATC4, NFE2L2, NFKB1, NGEF, NGF, NKD1, NKD2, NKX2-2, NLK, NOD1, NODAL, NOG, NOTCH1, NOTCH2, NOTCH3, NOTCH4, NRAS, NTF3, NTF4, NTRK1, NTSR1, NUMB, NUMBL, OCLN, ONECUT1, OR10A2, OR10A3, OR10A4, OR10A5, OR10A6, OR10A7, OR10AD1, OR10AG1, OR10C1, OR10G2, OR10G3, OR10G4, OR10G7, OR10G8, OR10G9, OR10H1, OR10H2, OR10H3, OR10H4, OR10H5, OR10J1, OR10J5, OR10K1, OR10K2, OR10P1, OR10Q1, OR10R2, OR10S1, OR10T2, OR10V1, OR10X1, OR10Z1, OR11A1, OR11G2, OR11H1, OR11H4, OR11H6, OR11L1, OR12D2, OR12D3, OR13A1, OR13C2, OR13C3, OR13C4, OR13C5, OR13C8, OR13C9, OR13D1, OR13F1, OR13G1, OR13H1, OR13J1, OR14A16, OR14C36, OR14I1, OR14J1, OR1A1, OR1A2, OR1B1, OR1C1, OR1D2, OR1D4, OR1D5, OR1E1, OR1E2, OR1F1, OR1G1, OR1I1, OR1J1, OR1J2, OR1J4, OR1K1, OR1L1, OR1L3, OR1L4, OR1L6, OR1L8, OR1M1, OR1N1, OR1N2, OR1Q1, OR1S1, OR1S2, OR2A1, OR2A12, OR2A14, OR2A2, OR2A25, OR2A4, OR2A42, OR2A5, OR2A7, OR2AE1, OR2AG1, OR2AG2, OR2AK2, OR2AT4, OR2B11, OR2B2, OR2B6, OR2C1, OR2C3, OR2D2, OR2D3, OR2F1, OR2F2, OR2G2, OR2G3, OR2G6, OR2H1, OR2H2, OR2J2, OR2J3, OR2K2, OR2L13, OR2L2, OR2L3, OR2L8, OR2M2, OR2M3, OR2M4, OR2M5, OR2M7, OR2S2, OR2T1, OR2T10, OR2T11, OR2T12, OR2T2, OR2T29, OR2T3, OR2T33, OR2T34, OR2T4, OR2T5, OR2T6, OR2T8, OR2V2, OR2W1, OR2W3, OR2Y1, OR2Z1, OR3A1, OR3A2, OR3A3, OR4A15, OR4A16, OR4A5, OR4B1, OR4C11, OR4C12, OR4C13, OR4C15, OR4C16, OR4C3, OR4C46, OR4C6, OR4D1, OR4D10, OR4D11, OR4D2, OR4D5, OR4D6, OR4D9, OR4E2, OR4F15, OR4F16, OR4F17, OR4F3, OR4F5, OR4F6, OR4K1, OR4K13, OR4K14, OR4K15, OR4K17, OR4K2, OR4K5, OR4L1, OR4M1, OR4M2, OR4N2, OR4N4, OR4N5, OR4P4, OR4Q3, OR4S1, OR4S2, OR4X1, OR4X2, OR51A2, OR51A4, OR51A7, OR51B2, OR51B4, OR51B5, OR51B6, OR51D1, OR51E1, OR51E2, OR51F1, OR51F2, OR51G1, OR51G2, OR51I1, OR51I2, OR51L1, OR51M1, OR51Q1, OR51S1, OR51T1, OR51V1, OR52A1, OR52A5, OR52B2, OR52B4, OR52B6, OR52D1, OR52E2, OR52E4, OR52E6, OR52E8, OR52H1, OR52I1, OR52I2, OR52J3, OR52K1, OR52K2, OR52L1, OR52M1, OR52N1, OR52N2, OR52N4, OR52N5, OR52R1, OR52W1, OR56A1, OR56A3, OR56A4, OR56A5, OR56B1, OR56B4, OR5A1, OR5A2, OR5AC2, OR5AK2, OR5AN1, OR5AP2, OR5AR1, OR5AS1, OR5AU1, OR5B12, OR5B17, OR5B21, OR5B3, OR5C1, OR5D13, OR5D14, OR5D16, OR5D18, OR5F1, OR5H2, OR5H6, OR5I1, OR5J2, OR5K1, OR5K2, OR5L1, OR5L2, OR5M1, OR5M10, OR5M11, OR5M3, OR5M8, OR5M9, OR5P2, OR5P3, OR5T1, OR5T2, OR5T3, OR5V1, OR6A2, OR6B1, OR6B2, OR6B3, OR6C1, OR6C2, OR6C3, OR6C4, OR6C6, OR6C70, OR6C74, OR6C75, OR6C76, OR6F1, OR6K2, OR6K3, OR6K6, OR6M1, OR6N1, OR6N2, OR6Q1, OR6S1, OR6T1, OR6V1, OR6X1, OR6Y1, OR7A10, OR7A17, OR7A5, OR7C1, OR7C2, OR7D2, OR7D4, OR7G1, OR7G2, OR7G3, OR8A1, OR8B12, OR8B4, OR8B8, OR8D1, OR8D2, OR8D4, OR8G1, OR8G5, OR8H1, OR8H2, OR8H3, OR8I2, OR8J1, OR8J3, OR8K1, OR8K3, OR8K5, OR8S1, OR8U1, OR8U3, OR8U8, OR9A2, OR9A4, OR9G1, OR9G4, OR9I1, OR9K2, OR9Q1, OR9Q2, ORC1, ORC2, ORC3, ORC4, ORC5, ORC6, OSMR, OXTR, PAK1, PAK2, PAK3, PAK4, PAK5, PAK6, PALS1, PARD3, PATJ, PAX6, PDCD1, PDCD1LG2, PDGFA, PDGFB, PDGFC, PDGFRA, PDGFRB, PDK1, PDPK1, PDX1, PECAM1, PHKA1, PHKA2, PHKB, PHKG1, PHKG2, PIAS1, PIAS2, PIAS3, PIAS4, PIK3CA, PIK3CB, PIK3CD, PIK3CG, PIK3R1, PIK3R2, PIK3R3, PIK3R5, PIKFYVE, PIP4K2A, PIP4K2B, PIP4K2C, PIP5K1A, PIP5K1B, PIP5K1C, PLAT, PLAU, PLCG1, PLCG2, PLEKHA8, PLEKHO2, PLG, PLK1, PLN, PLXNA1, PLXNA2, PLXNA3, PLXNB1, PLXNB2, PLXNB3, PML, POMC, PORCN, PPARA, PPARD, PPARG, PPBP, PPID, PPM1A, PPM1B, PPP1CA, PPP1CB, PPP1CC, PPP1R12A, PPP1R17, PPP1R1A, PPP1R3A, PPP1R3B, PPP1R3C, PPP1R3D, PPP2CA, PPP2CB, PPP2R1A, PPP2R1B, PPP2R2A, PPP2R2B, PPP2R2C, PPP3CA, PPP3CB, PPP3CC, PPP3R1, PPP3R2, PPP5C, PRKAA1, PRKAA2, PRKAB1, PRKAB2, PRKACA, PRKACB, PRKACG, PRKAG1, PRKAG2, PRKAG3, PRKAR1A, PRKAR1B, PRKAR2A, PRKCA, PRKCB, PRKCD, PRKCE, PRKCG, PRKCH, PRKCI, PRKCQ, PRKCZ, PRKDC, PRKG1, PRKG2, PRKX, PRL, PRLR, PROC, PROS1, PRSS1, PRSS2, PRSS3, PSEN1, PTAFR, PTEN, PTGER1, PTGER3, PTGFR, PTK2, PTK2B, PTPN1, PTPN11, PTPN5, PTPN6, PTPN7, PTPRB, PTPRC, PTPRF, PTPRM, PTPRR, PVR, PXN, RAC1, RAC2, RAC3, RAF1, RALA, RALB, RALBP1, RALGDS, RAP1A, RAP1B, RAPGEF1, RAPGEF2, RAPGEF3, RARA, RASA1, RASA2, RASGRF1, RASGRF2, RASGRP1, RASGRP2, RASGRP3, RASGRP4, RASSF5, RB1, RBL1, RBL2, RBPJ, RBPJL, RBX1, RELA, RERE, RET, RFNG, RGS3, RHEB, RHOA, RHOD, RHOQ, RIPK1, RND1, ROBO1, ROBO2, ROBO3, ROCK1, ROCK2, RPS6KA1, RPS6KA2, RPS6KA3, RPS6KA4, RPS6KA5, RPS6KA6, RPS6KB1, RPS6KB2, RRAS, RRAS2, RUNX1, RUNX1T1, RUVBL1, RXRA, RXRB, RXRG, SELL, SEMA4A, SEMA4B, SEMA4C, SEMA4D, SEMA4F, SEMA4G, SEMA7A, SENP2, SERPINA1, SERPINA5, SERPINC1, SERPIND1, SERPINE1, SERPINF2, SFN, SFRP1, SFRP2, SFRP4, SFRP5, SH2B2, SH2D1A, SH2D2A, SHC1, SHC2, SHC3, SHC4, SHH, SIAH1, SIPA1, SKP1, SKP2, SLC12A2, SLC25A31, SLC25A4, SLC25A5, SLC25A6, SLC9A1, SLIT1, SLIT2, SMAD2, SMAD3, SMAD4, SMAD6, SOCS1, SOCS2, SOCS3, SOCS4, SOCS5, SOCS7, SOD1, SORBS1, SOS1, SOS2, SOX17, SP1, SPHK1, SPHK2, SPTAN1, SRC, SREBF1, SRF, SRGAP1, SRGAP2, SRGAP3, SSH1, SSH2, SSH3, SSX2IP, STAM, STAM2, STAT1, STAT2, STAT3, STAT4, STAT5B, STAT6, STK11, SYK, TAB1, TAB2, TACR1, TACR2, TACR3, TAS1R1, TAS1R2, TAS1R3, TBK1, TBL1XR1, TBL1Y, TBXA2R, TCF7, TCF7L1, TCF7L2, TEC, TFDP1, TFG, TGFA, TGFB1, TGFB2, TGFB3, TGFBR1, TGFBR2, THBS1, THBS2, THBS3, THBS4, THY1, TIAM1, TIAM2, TICAM1, TICAM2, TIRAP, TJP1, TJP2, TJP3, TLR2, TLR3, TLR4, TNC, TNF, TNFRSF10A, TNFRSF10B, TNFRSF10C, TNFRSF10D, TNFRSF1A, TNFRSF1B, TNFSF10, TNFSF11, TNFSF14, TNN, TNR, TNXB, TOLLIP, TP53, TP53AIP1, TPM3, TPO, TPR, TRADD, TRAF2, TRAF6, TRHR, TRIP10, TSC1, TSC2, TSHB, TUBA1A, TUBA1B, TUBA1C, TUBA3C, TUBA3D, TUBA3E, TUBA4A, TUBA8, TUBAL3, TUBB, TUBB1, TUBB2B, TUBB3, TUBB4B, TUBB6, TXK, TYK2, TYROBP, ULBP1, ULBP2, ULBP3, VASP, VAV1, VAV2, VAV3, VCAM1, VCL, VDAC1, VDAC2, VDAC3, VEGFA, VEGFB, VEGFC, VEGFD, VWF, WAS, WASF2, WASL, WIF1, WNT1, WNT10A, WNT10B, WNT11, WNT16, WNT2, WNT2B, WNT3, WNT3A, WNT4, WNT5A, WNT5B, WNT6, WNT7A, WNT7B, WNT8A, WNT8B, WNT9A, WNT9B, XIAP, YBX3, YES1, ZAP70, ZBTB16
Column: pone.0135491.s001.xls-Table_A-GAPDH
Caption: in a biological system. The DCpaths of a human regulatory network (Table A in **S1 File**)  The experimental data.The human KEGG regulatory network (Table A), the cancer signaling map (Table B) and the somatic mutations for Breast cancer from TCGA (Table C).(XLS)  Click here for additional data file

Genes (1533): A2M, ABL2, ABLIM1, ABLIM2, ABLIM3, ACAA1, ACACB, ACADL, ACADM, ACTA1, ACTA2, ACTB, ACTC1, ACTG1, ACTG2, ACTN1, ACTN2, ACTN3, ACTN4, ACVR1B, ACVR1C, ACVR2A, ACVR2B, ADAM10, ADCY1, ADCY2, ADCY3, ADCY4, ADCY5, ADCY6, ADCY7, ADCY9, ADGRB1, ADIPOQ, ADIPOR1, ADIPOR2, AFDN, AGRP, AKT1, AKT2, AKT3, ALS2, AMH, AMHR2, ANAPC1, ANAPC10, ANAPC11, ANAPC2, ANAPC4, ANAPC5, ANAPC7, ANGPTL4, APBB1, APC, APC2, APLP1, APOA1, APOA2, APOA5, APOC3, APOE, APP, AQP7, ARAF, ARHGAP35, ARHGAP5, ARHGEF1, ARHGEF12, ARHGEF2, ARHGEF4, ARHGEF6, ARHGEF7, ARPC1A, ARPC1B, ARPC2, ARPC3, ARPC4, ARPC5, ARPC5L, ARRB1, ARRB2, ATF2, ATF4, ATN1, ATP2A1, ATP2A2, ATP2A3, AXIN1, AXIN2, BACE1, BACE2, BAD, BAIAP2, BAX, BCAR1, BCL2, BCL2L1, BDNF, BID, BIRC2, BIRC3, BLNK, BMP2, BMP4, BMP5, BMP6, BMP7, BMP8A, BMP8B, BMPR2, BRAF, BTK, BUB1B, CALM1, CALM2, CALM3, CALML3, CALML5, CALML6, CAMK2A, CAMK2B, CAMK2D, CAMK2G, CAMK4, CAMKK1, CAMKK2, CAPN2, CASP10, CASP3, CASP6, CASP7, CASP8, CASP9, CBL, CBLB, CBLC, CBS, CCL5, CCNA1, CCNA2, CCNB1, CCNB2, CCNB3, CCND1, CCND2, CCND3, CCNE1, CCNE2, CCNG1, CCNG2, CCR1, CCR10, CCR2, CCR3, CCR5, CD22, CD226, CD244, CD247, CD28, CD34, CD36, CD3D, CD3E, CD3G, CD4, CD40, CD40LG, CD44, CD47, CD72, CD80, CD82, CD86, CD8A, CD8B, CDC16, CDC20, CDC23, CDC25A, CDC25B, CDC26, CDC27, CDC42, CDC45, CDC6, CDH1, CDH5, CDK2, CDK4, CDK5, CDK6, CDKN1A, CDKN1B, CDKN2B, CEBPA, CFL1, CFL2, CFTR, CGN, CHEK1, CHEK2, CHP2, CHUK, CKS1B, CLDN1, CLDN10, CLDN11, CLDN14, CLDN15, CLDN16, CLDN17, CLDN18, CLDN19, CLDN2, CLDN20, CLDN22, CLDN23, CLDN3, CLDN4, CLDN5, CLDN6, CLDN7, CLDN8, CLDN9, CLTA, CLTB, CLTC, CLTCL1, CNTFR, COP1, CPT1A, CPT1B, CPT1C, CRB3, CREB1, CREB3, CREB3L1, CREB3L2, CREB3L3, CREB3L4, CREB5, CREBBP, CRHR1, CRK, CRKL, CRLF2, CSF2, CSF2RA, CSF2RB, CSF3R, CSK, CSNK1A1, CSNK1A1L, CSNK1E, CTLA4, CTNNA1, CTNNA2, CTNNA3, CTNNB1, CTNND1, CTTN, CXCL1, CXCL10, CXCL11, CXCL12, CXCL8, CXCR2, CXCR3, CXCR4, CYCS, CYP27A1, CYP7A1, CYP8B1, DAXX, DBI, DCC, DCT, DCTN1, DDB2, DDIT3, DERL1, DFFA, DHH, DIAPH1, DIAPH2, DIAPH3, DOCK1, DTX1, DTX2, DTX3, DTX3L, DTX4, DVL1, DVL2, DVL3, E2F4, E2F5, ECSIT, EDNRB, EFNB1, EFNB2, EFNB3, EGFR, EHHADH, EI24, EIF4B, EIF4E, EIF4E1B, EIF4E2, EIF4EBP1, ELK1, ELK4, ENAH, EP300, EPAS1, EPB41, EPB41L1, EPB41L2, EPB41L3, EPHA1, EPHA2, EPHA3, EPHA4, EPHA5, EPHA6, EPHA7, EPHA8, EPOR, ERBB2, ETS1, EXOC7, EZR, F10, F11, F11R, F12, F13A1, F13B, F2, F2R, F2RL1, F2RL2, F2RL3, F5, F8, F9, FABP1, FABP3, FABP4, FADD, FADS2, FARP2, FAS, FASN, FBP2, FCER1A, FCER1G, FER, FGA, FGB, FGD1, FGD3, FGFR1, FGFR2, FGFR3, FGFR4, FGG, FLNA, FLNB, FLNC, FLT1, FLT3, FLT4, FOS, FOSL1, FOXA3, FOXO1, FOXO3, FRAT1, FRAT2, FSHR, FYN, FZD1, FZD10, FZD2, FZD3, FZD4, FZD5, FZD6, FZD7, FZD8, FZD9, FZR1, G6PC1, G6PC2, GAB1, GAB2, GADD45A, GADD45B, GADD45G, GAPDH, GDF5, GDF6, GDF7, GFAP, GHR, GIT1, GJA1, GJD2, GLI1, GLI2, GLI3, GNA11, GNA12, GNA13, GNA14, GNA15, GNAI1, GNAI2, GNAI3, GNAL, GNAO1, GNAQ, GNAS, GNAZ, GNB1, GNB3, GNG12, GNG13, GNG3, GNRHR, GP6, GRAP2, GRB2, GRIA1, GRIA2, GRIN1, GRIN2A, GRIN2B, GRIN2C, GRIN2D, GRM1, GRM5, GSK3B, GSN, GSS, GTSE1, GYS1, GYS2, HAP1, HBEGF, HCLS1, HCST, HDAC1, HDAC2, HES1, HIF1A, HIP1, HMGCS2, HNF1A, HNF1B, HNF4A, HNF4G, HRAS, HSPA5, HSPB1, HTT, IAPP, ICAM1, ICAM2, ICAM3, ICOS, IFNA1, IFNA10, IFNA13, IFNA14, IFNA16, IFNA17, IFNA2, IFNA21, IFNA4, IFNA5, IFNA6, IFNA7, IFNA8, IFNAR1, IFNAR2, IFNB1, IFNG, IFNGR1, IFNGR2, IFNLR1, IFT57, IGF1, IGF1R, IGFBP3, IGSF5, IHH, IKBKB, IKBKG, IL10RA, IL10RB, IL11RA, IL12RB1, IL12RB2, IL13RA1, IL13RA2, IL15RA, IL1R1, IL1R2, IL1RAP, IL20RA, IL20RB, IL21R, IL22RA1, IL22RA2, IL23R, IL2RA, IL2RB, IL2RG, IL3RA, IL4R, IL5RA, IL6R, IL6ST, IL7R, IL9R, ILK, INHBA, INHBB, INHBC, INHBE, INS, INSR, IQGAP1, IQGAP2, IQGAP3, IRAK1, IRAK4, IRF3, IRF5, IRF7, IRS1, IRS2, IRS4, ITCH, ITGA1, ITGA10, ITGA11, ITGA2, ITGA2B, ITGA3, ITGA4, ITGA5, ITGA6, ITGA7, ITGA8, ITGA9, ITGAL, ITGAM, ITGAV, ITGB1, ITGB2, ITGB3, ITGB4, ITGB5, ITGB6, ITGB7, ITGB8, ITK, JAK1, JAK2, JAK3, JAM2, JAM3, JMJD7-PLA2G4B, JUN, JUND, JUP, KCNB1, KDR, KIR2DL1, KIR2DL2, KIR2DL3, KIR2DL4, KIR2DL5A, KIR2DS1, KIR2DS3, KIR2DS4, KIR2DS5, KIR3DL1, KIR3DL2, KIR3DL3, KIT, KLKB1, KLRC1, KLRC2, KLRC3, KLRC4, KLRD1, KLRK1, KNG1, KRAS, LAMC1, LAMTOR3, LAT, LCK, LCP2, LEF1, LEPR, LHCGR, LIFR, LILRB3, LIMK1, LIMK2, LIPE, LLGL1, LLGL2, LMO7, LPL, LRP1, LTBP1, LTBR, LYN, MAD1L1, MAD2L1, MAD2L2, MADCAM1, MAGI1, MAGI2, MAP2K1, MAP2K2, MAP2K3, MAP2K4, MAP2K5, MAP2K6, MAP2K7, MAP3K1, MAP3K11, MAP3K14, MAP3K2, MAP3K3, MAP3K4, MAP3K5, MAP3K7, MAP3K8, MAP4K1, MAP4K2, MAPK1, MAPK10, MAPK11, MAPK12, MAPK13, MAPK14, MAPK3, MAPK7, MAPK8, MAPK8IP1, MAPK8IP2, MAPK8IP3, MAPK9, MAPKAPK2, MAPKAPK3, MAPKAPK5, MAPT, MAX, MC1R, MCM2, MCM3, MCM4, MCM5, MCM6, MDM2, ME1, MEF2C, MET, MITF, MKNK1, MKNK2, MMP1, MMP14, MMP2, MMP7, MOS, MPL, MRAS, MS4A2, MSN, MTOR, MYC, MYH1, MYH10, MYH11, MYH13, MYH14, MYH15, MYH2, MYH3, MYH4, MYH6, MYH7, MYH7B, MYH8, MYH9, MYL10, MYL11, MYL2, MYL5, MYL7, MYL9, MYLK, MYLK2, MYLK3, NAE1, NCK1, NCK2, NCOR1, NCR1, NCR2, NCR3, NECTIN1, NECTIN2, NECTIN3, NECTIN4, NEFH, NEFL, NEFM, NEUROD1, NEUROG3, NFAT5, NFATC1, NFATC2, NFATC3, NFATC4, NFE2L2, NFKB1, NFKB2, NFKBIA, NFKBIB, NFKBIE, NGEF, NKX2-2, NKX6-1, NLK, NODAL, NOS1, NOS2, NOS3, NOTCH1, NOTCH2, NOTCH3, NOTCH4, NPY, NR1H3, NR4A1, NR5A2, NRAS, NTRK1, NTRK2, OCLN, OLR1, OR10A2, OR10A3, OR10A4, OR10A5, OR10A6, OR10A7, OR10AD1, OR10AG1, OR10C1, OR10G2, OR10G3, OR10G4, OR10G7, OR10G8, OR10G9, OR10H1, OR10H2, OR10H3, OR10H4, OR10H5, OR10J1, OR10J5, OR10K1, OR10K2, OR10P1, OR10Q1, OR10R2, OR10S1, OR10T2, OR10V1, OR10X1, OR10Z1, OR11A1, OR11G2, OR11H1, OR11H4, OR11H6, OR11L1, OR12D2, OR12D3, OR13A1, OR13C2, OR13C3, OR13C4, OR13C5, OR13C8, OR13C9, OR13D1, OR13F1, OR13G1, OR13H1, OR13J1, OR14A16, OR14C36, OR14I1, OR14J1, OR1A1, OR1A2, OR1B1, OR1C1, OR1D2, OR1D4, OR1D5, OR1E1, OR1E2, OR1F1, OR1G1, OR1I1, OR1J1, OR1J2, OR1J4, OR1K1, OR1L1, OR1L3, OR1L4, OR1L6, OR1L8, OR1M1, OR1N1, OR1N2, OR1Q1, OR1S1, OR1S2, OR2A1, OR2A12, OR2A14, OR2A2, OR2A25, OR2A4, OR2A42, OR2A5, OR2A7, OR2AE1, OR2AG1, OR2AG2, OR2AK2, OR2AT4, OR2B11, OR2B2, OR2B6, OR2C1, OR2C3, OR2D2, OR2D3, OR2F1, OR2F2, OR2G2, OR2G3, OR2G6, OR2H1, OR2H2, OR2J2, OR2J3, OR2K2, OR2L13, OR2L2, OR2L3, OR2L8, OR2M2, OR2M3, OR2M4, OR2M5, OR2M7, OR2S2, OR2T1, OR2T10, OR2T11, OR2T12, OR2T2, OR2T29, OR2T3, OR2T33, OR2T34, OR2T4, OR2T5, OR2T6, OR2T8, OR2V2, OR2W1, OR2W3, OR2Y1, OR2Z1, OR3A1, OR3A2, OR3A3, OR4A15, OR4A16, OR4A5, OR4B1, OR4C11, OR4C12, OR4C13, OR4C15, OR4C16, OR4C3, OR4C46, OR4C6, OR4D1, OR4D10, OR4D11, OR4D2, OR4D5, OR4D6, OR4D9, OR4E2, OR4F15, OR4F16, OR4F17, OR4F3, OR4F5, OR4F6, OR4K1, OR4K13, OR4K14, OR4K15, OR4K17, OR4K2, OR4K5, OR4L1, OR4M1, OR4M2, OR4N2, OR4N4, OR4N5, OR4P4, OR4Q3, OR4S1, OR4S2, OR4X1, OR4X2, OR51A2, OR51A4, OR51A7, OR51B2, OR51B4, OR51B5, OR51B6, OR51D1, OR51E1, OR51E2, OR51F1, OR51F2, OR51G1, OR51G2, OR51I1, OR51I2, OR51L1, OR51M1, OR51Q1, OR51S1, OR51T1, OR51V1, OR52A1, OR52A5, OR52B2, OR52B4, OR52B6, OR52D1, OR52E2, OR52E4, OR52E6, OR52E8, OR52H1, OR52I1, OR52I2, OR52J3, OR52K1, OR52K2, OR52L1, OR52M1, OR52N1, OR52N2, OR52N4, OR52N5, OR52R1, OR52W1, OR56A1, OR56A3, OR56A4, OR56A5, OR56B1, OR56B4, OR5A1, OR5A2, OR5AC2, OR5AK2, OR5AN1, OR5AP2, OR5AR1, OR5AS1, OR5AU1, OR5B12, OR5B17, OR5B21, OR5B3, OR5C1, OR5D13, OR5D14, OR5D16, OR5D18, OR5F1, OR5H2, OR5H6, OR5I1, OR5J2, OR5K1, OR5K2, OR5L1, OR5L2, OR5M1, OR5M10, OR5M11, OR5M3, OR5M8, OR5M9, OR5P2, OR5P3, OR5T1, OR5T2, OR5T3, OR5V1, OR6A2, OR6B1, OR6B2, OR6B3, OR6C1, OR6C2, OR6C3, OR6C4, OR6C6, OR6C70, OR6C74, OR6C75, OR6C76, OR6F1, OR6K2, OR6K3, OR6K6, OR6M1, OR6N1, OR6N2, OR6Q1, OR6S1, OR6T1, OR6V1, OR6X1, OR6Y1, OR7A10, OR7A17, OR7A5, OR7C1, OR7C2, OR7D2, OR7D4, OR7G1, OR7G2, OR7G3, OR8A1, OR8B12, OR8B4, OR8B8, OR8D1, OR8D2, OR8D4, OR8G1, OR8G5, OR8H1, OR8H2, OR8H3, OR8I2, OR8J1, OR8J3, OR8K1, OR8K3, OR8K5, OR8S1, OR8U1, OR8U3, OR8U8, OR9A2, OR9A4, OR9G1, OR9G4, OR9I1, OR9K2, OR9Q1, OR9Q2, ORC1, ORC2, ORC3, ORC4, ORC5, ORC6, OSMR, PAK1, PAK2, PAK3, PAK4, PAK5, PAK6, PALS1, PARD3, PARD6A, PARD6B, PARD6G, PARVA, PARVB, PARVG, PATJ, PAX4, PAX6, PCK1, PCK2, PCNA, PDC, PDCD1, PDE1A, PDE1B, PDE1C, PDE3A, PDE3B, PDGFB, PDGFRA, PDGFRB, PDK1, PDPK1, PDX1, PECAM1, PER1, PER2, PER3, PERP, PFKL, PFKM, PFKP, PFN1, PFN2, PFN3, PFN4, PGF, PHKA1, PHKA2, PHKB, PHKG1, PHKG2, PIDD1, PIK3CA, PIK3CB, PIK3CD, PIK3CG, PIK3R1, PIK3R2, PIK3R3, PIK3R5, PIKFYVE, PIM1, PIM2, PIP4K2A, PIP4K2B, PIP4K2C, PIP5K1A, PIP5K1B, PIP5K1C, PITX2, PKLR, PKM, PKMYT1, PLA2G10, PLA2G12A, PLA2G12B, PLA2G1B, PLA2G2A, PLA2G2D, PLA2G2E, PLA2G2F, PLA2G3, PLA2G4A, PLA2G4B, PLA2G5, PLA2G6, PLAT, PLAU, PLAUR, PLCB1, PLCB2, PLCB3, PLCB4, PLCG1, PLCG2, PLD1, PLD2, PLEKHA8, PLG, PLIN1, PLK1, PLN, PLTP, PLXNA1, PLXNA2, PLXNA3, PLXNB1, PLXNB2, PLXNB3, PLXNC1, PMAIP1, POMC, PPARD, PPARGC1A, PPM1D, PPP1CA, PPP1CB, PPP1CC, PPP1R12A, PPP1R17, PPP1R1A, PPP1R3A, PPP1R3B, PPP1R3C, PPP1R3D, PPP2CA, PPP2CB, PPP2R1A, PPP2R1B, PPP3CA, PPP3CB, PPP3CC, PPP3R1, PPP3R2, PRKAA1, PRKAA2, PRKAB1, PRKAB2, PRKACA, PRKACB, PRKACG, PRKAG1, PRKAG2, PRKAG3, PRKCA, PRKCB, PRKCG, PRKCI, PRKCZ, PRKX, PRLR, PRPH, PRPH2, PSEN1, PSME1, PSME2, PSME3, PTCH1, PTCH2, PTCRA, PTEN, PTGS2, PTK2, PTK2B, PTPN11, PTPN6, PTPRC, PTPRM, PXN, PYGB, PYGL, PYGM, RAB5A, RAC1, RAC2, RAC3, RAF1, RALA, RALB, RALBP1, RALGDS, RAP1A, RAP1B, RAPGEF1, RASA1, RASA2, RASGRP1, RB1, RBL1, RBL2, RBPJ, RBPJL, RCHY1, RDX, RELA, RELB, RERE, RGS3, RHEB, RHOA, RHOD, RHOQ, RND1, ROBO1, ROBO2, ROCK1, ROCK2, RPRM, RPS6, RPS6KA1, RPS6KA2, RPS6KA3, RPS6KA4, RPS6KA5, RPS6KA6, RPS6KB1, RPS6KB2, RPSA, RRAS, RRAS2, RRM2, RRM2B, RUVBL1, SCIN, SCP2, SDC1, SDC2, SDC3, SDC4, SELL, SERPINB5, SERPINE1, SESN1, SESN2, SESN3, SFN, SH2B2, SH2D1A, SH2D1B, SH2D2A, SHC1, SHC2, SHC3, SHC4, SHH, SHISA5, SIAH1, SKP2, SLC12A2, SLC27A1, SLC27A4, SLC2A1, SLC2A2, SLC2A4, SLC9A1, SMAD1, SMAD2, SMAD3, SMAD4, SMAD5, SMAD6, SNAI1, SNAI2, SOCS1, SOCS2, SOCS3, SOCS4, SOCS5, SOCS7, SORBS1, SOS1, SOS2, SP1, SPHK1, SPHK2, SPI1, SPRED1, SPRED2, SPRY1, SPRY2, SPRY3, SPRY4, SPTAN1, SRC, SREBF1, SRF, SRGAP1, SRGAP2, SRGAP3, SSX2IP, STAT1, STAT2, STAT3, STAT4, STAT5B, STAT6, STEAP3, STK11, STK3, STK4, STMN1, SV2A, SV2B, SV2C, SYK, TAB1, TAB2, TCF7, TCF7L1, TCF7L2, TEC, TFDP1, TGFA, TGFB1, TGFB2, TGFB3, TGFBR1, TGFBR2, THBD, THBS1, THY1, TICAM1, TICAM2, TJP1, TJP2, TJP3, TLN2, TLR4, TNF, TNFRSF10A, TNFRSF10B, TNFRSF10C, TNFRSF10D, TNFRSF11A, TNFRSF11B, TNFRSF14, TNFRSF1A, TNFRSF1B, TNFRSF6B, TNFSF10, TOMM40, TOMM40L, TP53, TP53AIP1, TP53I3, TP73, TRAF1, TRAF2, TRAF3, TRAF4, TRAF5, TRAF6, TRIP10, TSC2, TSHR, TUBA1A, TUBA1B, TUBA1C, TUBA3C, TUBA3D, TUBA3E, TUBA4A, TUBA8, TUBAL3, TUBB, TUBB1, TUBB2B, TUBB3, TUBB4B, TUBB6, TXK, TYK2, TYR, TYROBP, TYRP1, UBC, UBE2K, UCP1, VASP, VAV1, VAV2, VAV3, VCAM1, VCL, VEGFA, VEGFB, VEGFC, VEGFD, VWF, WAS, WASF2, WASL, WNT1, WNT10A, WNT10B, WNT11, WNT16, WNT2, WNT2B, WNT3, WNT3A, WNT4, WNT5A, WNT5B, WNT6, WNT7A, WNT7B, WNT8A, WNT8B, WNT9A, WNT9B, WWP1, WWP2, XIAP, YBX3, ZAP70, ZMAT3
Column: pone.0135491.s001.xls-Table_A-APP

Genes (228): ABL1, AKT1, APC, AR, ARHGAP1, ARHGAP32, ARHGEF12, ASAH1, ATF2, ATM, ATR, AXIN1, BCR, BDNF, BMPR1A, BMPR2, BNIP3, BTK, CAD, CAMK1, CAMK2A, CAMK2B, CAMK2G, CAMKK2, CASP10, CASP3, CASP8, CCND1, CCND2, CCNE1, CD36, CD44, CDC25A, CDH1, CDK2, CDK4, CDK6, CDX1, CEBPA, CHN1, CHUK, CISH, CREB1, CSF1R, CSK, CSNK1A1, CSNK1E, CTNNB1, CXCL12, CXCR4, DAPK1, DAXX, DFFA, DRD2, DUSP6, DVL2, EGFR, EP300, ERBB2, ESR1, FANCA, FANCF, FANCG, FAS, FBXW7, FER, FGR, FLT3, FYN, FZD2, GAB1, GAB2, GATA1, GATA4, GDNF, GNAQ, GNAS, GRM7, HAT1, HCK, HDAC9, HIPK2, HOXA9, HUS1, ID3, IGF1R, IKBKB, INPP5J, INPPL1, INSR, IRAK1, IRS1, ITGA1, ITGB1, JAK1, JAK2, JAK3, KDR, KIT, KITLG, LCK, LRRC7, LYN, MAP2K1, MAP2K4, MAP2K5, MAP2K7, MAP3K1, MAP3K13, MAP3K2, MAP3K20, MAP3K3, MAP3K4, MAP3K9, MAP4K1, MAP4K3, MAP4K5, MAPK1, MAPK11, MAPK13, MAPK7, MAPK8, MAPK9, MEF2A, MEF2C, MET, MINK1, MRE11, MST1R, MYOD1, NCK1, NCOA2, NLK, NTRK1, NTRK2, NUP214, PAK1, PAK6, PAX2, PAX5, PDGFRA, PDGFRB, PDK2, PDPK1, PITX2, PKN2, PLAGL1, PLCE1, PLK1, PPARG, PPARGC1A, PRKAR1A, PRKCA, PRKCG, PRKCI, PRKD1, PRKDC, PRKG1, PRRT2, PSEN1, PSEN2, PSMD4, PTCH1, PTEN, PTK2, PTK2B, PTK6, PTPN11, PXN, RAC1, RAD50, RAF1, RALGDS, RB1, RET, ROCK1, ROCK2, ROR2, RPS6KA3, RPS6KA4, SFN, SH3KBP1, SHC1, SKP1, SMAD2, SMAD3, SMAD4, SMAD6, SMARCA4, SMO, SOCS1, SPEN, SPTAN1, SRC, STAT1, STAT3, STK36, STRADB, SUFU, SYK, TAB1, TCF4, TCF7, TEC, TERT, TFF1, TGFB3, TGFBR1, TGFBR2, TIAM1, TNF, TNFRSF10B, TNFRSF1A, TNFRSF25, TNFSF10, TNFSF12, TNK2, TNKS, TRAF2, TRAF6, TRIO, TWIST1, TYK2, VDR, VRK1, WASF1, XIAP, ZAP70
Column: pone.0135491.s001.xls-Table_B-ABL1

Genes (220): ABL1, AKT1, APC, APP, AR, ARHGAP1, ARHGAP32, ARHGEF12, ASAH1, ATF2, ATM, ATR, AXIN1, BCL2, BCR, BMPR1A, BMPR2, BRCA1, BRCA2, BTK, CAD, CAMK1, CAMK2A, CAMK2B, CAMK2G, CASP10, CASP3, CASP8, CCND1, CCND2, CCNE1, CD36, CD44, CDC25A, CDH1, CDK2, CDK4, CDK6, CDX1, CEBPA, CHUK, CISH, CREB1, CSK, CSNK1A1, CSNK1E, CTNNB1, CXCL12, CXCR4, DAXX, DFFA, DRD2, DVL2, EEF2K, EGFR, EPHA4, ERBB2, ESR1, FANCA, FANCD2, FANCF, FANCG, FAS, FBXW7, FGR, FLT3, FYN, FZD2, GAB1, GAB2, GATA1, GATA4, GLI1, GNAQ, GNAS, GRM7, HAT1, HCK, HDAC9, HIPK2, HOXA9, ID3, IGF1R, IKBKB, INPP5J, INPPL1, INSR, IRAK1, IRS1, ITGA1, ITGA9, ITGB1, JAK1, JAK2, JAK3, KIT, KITLG, LCK, LEF1, LIMK1, LRRC7, LYN, MAP2, MAP2K1, MAP2K4, MAP2K5, MAP2K7, MAP3K1, MAP3K13, MAP3K3, MAP3K4, MAP3K9, MAP4K1, MAP4K3, MAPK1, MAPK11, MAPK7, MAPK8, MAPK9, MAPKAPK3, MEF2A, MEF2C, MET, MINK1, MKNK2, MRE11, MST1R, MTOR, MUSK, MYOD1, MYT1, NCK1, NCOA2, NLK, NTRK1, NTRK2, NUP214, PAK1, PAK6, PAX2, PAX5, PDGFRA, PKN2, PLAGL1, PLCE1, PPARG, PPARGC1A, PRKAR1A, PRKCA, PRKCG, PRKCI, PRKD1, PRKDC, PRRT2, PSEN1, PSEN2, PSMD4, PTCH1, PTEN, PTK2, PTK2B, PTK6, PTPN11, PXN, RAC1, RAD50, RAF1, RALA, RALGDS, RAP1GAP, RB1, RET, ROCK1, ROCK2, ROR2, RPS6KA3, RPS6KA4, SFN, SH3KBP1, SHC1, SKP1, SMAD2, SMAD3, SMAD4, SMAD6, SMO, SOCS1, SPEN, SPTAN1, SRC, STAT1, STAT3, STK36, SUFU, SYK, TAB1, TBP, TCF4, TCF7, TEC, TERT, TGFB3, TGFBR1, TGFBR2, TIAM1, TNF, TNFRSF10B, TNFRSF1A, TNFRSF25, TNFSF10, TNFSF12, TNK2, TP73, TRAF2, TRAF6, TYK2, VDR, WASF1, XIAP, ZAP70
Column: pone.0135491.s001.xls-Table_B-JNK

Paper: PMC4540569
